Paper: PMC7982834
Source: Rummagene, which extracts columns of genes from supplementary tables. Genes are given as human symbols even where the study used another organism, and not in the table's order.

Column: Table_3.DOCX-0-Gene_Name
Caption: of good quality. Overall, average coverage and mapping were excellent across samples. There were 98,214,**3**  Click here for additional data file
Genes (364): ABI3BP ABR ABRACL ACKR3 ACO1 ACP2 ACSL4 ADA ADA2 ADAM17 ADAM28 ADAM9 ADARB1 ADCY4 AKAP12 ALCAM AMOTL2 AMZ2 ANKRD22 AOAH AP3M2 APOC1 AQP9 ARHGDIB ARID5A ARL4A ARMCX1 ASAH1 ATF5 ATP2C1 ATP6V0A1 ATP6V0B ATP6V1A ATP6V1B2 ATP6V1C1 ATP8A1 BACE2 BCL2L11 BCR BLNK BLOC1S2 BOC BTK CACNG5 CARD10 CARMIL1 CASP8 CASTOR1 CBLN3 CCDC88A CCL14 CCR1 CCRL2 CD151 CD2 CD37 CD3G CD48 CD72 CD80 CD84 CD86 CDC25B CDC42BPA CDH20 CDKN2A CEP68 CEPT1 CERS4 CFAP58 CGAS CHD7 CLDN1 CLEC12A CLEC2B CLEC2D CLEC4E CLEC7A CLTB CNOT12 CNRIP1 CNTFR COL28A1 CREM CRLF3 CRTC3 CRY2 CRYAB CSF2RA CTSS CX3CR1 CXCR4 CYLD CYRIB DAB2IP DCC DCLRE1C DENND1B DENND2A DERL3 DNAJB9 DRAM2 DZIP1 EAF2 EDEM1 EDEM3 EML6 EPB41 EPB41L4A EPN2 ERAP2 ERG ERMP1 ERP27 FAM78A FAM91A1 FAXDC2 FBLN1 FBLN2 FCMR FEZ1 FGL1 FKBP15 FNDC3A FUT8 GALNT3 GFRA1 GFRA3 GGH GIMAP2 GLA GLB1L GLRB GNPDA1 GNPTAB GPC4 GPR171 GPR180 GPR65 GRB2 GRM8 GSAP GSKIP GSN HDAC7 HIVEP3 HK3 HMMR HPCAL4 HSPB1 HTRA1 IFNE IFT80 IGFBP6 IGSF6 IL15 IL18 IL18R1 IL21R IL2RA INPP5F IRAG2 ITGA4 ITGAL ITGAX ITGB8 JCHAIN KBTBD8 KCNK2 KDM1B KLF6 KLF7 KLHL32 KLHL6 KLRG1 KMO LARP6 LCP1 LDAH LETM2 LIMS2 LINS1 LMO1 LMX1A LPAR3 LPAR6 LPCAT1 LPCAT2 LPXN LRMDA LRP11 LRRC19 LRRC25 LTF LURAP1 LY86 LY9 LYN M6PR MACC1 MAGT1 MAN2A1 MAP3K14 MAP3K19 MAP3K3 MAT2A MAT2B MDGA2 ME1 MED13L MEOX2 MFSD11 MGAT4A MIDEAS MILR1 MNMIP1 MOB2 MOSPD2 MSR1 MSRB3 MYO1F MYOC NALF2 NCEH1 NCF1 NCF2 NCKAP5 NDFIP1 NEGR1 NELL2 NEMP1 NHLRC3 NIPAL2 NNT NOB1 NPR2 NRP2 NUGGC NUS1 OLR1 OSTC OSTM1 P2RX7 PACC1 PAK5 PALM PANK2 PARP8 PARVG PCDH9 PCIF1 PCSK1 PEAR1 PELP1 PERP PHEX PIK3CB PLCB2 PLCD3 PLEKHA8 PLXNC1 PNP POU2AF1 PPT1 PRDM1 PREX1 PRR12 PTCH1 PTCH2 PTGES PTGFR PTPN22 PTPRC PTPRJ PTPRO PXN RAB7B RANBP3L RBP4 RCC1L RGS1 RGS10 RIPK2 RND3 RNF217 RUFY3 RUNX3 SAMSN1 SASH3 SBNO1 SCG3 SEC11C SEL1L SELL SERAC1 SGPP1 SH3BP4 SH3RF3 SHTN1 SIRPB2 SLAMF6 SLAMF7 SLC16A6 SLC18A2 SLC25A19 SLC30A6 SLC37A2 SLC46A3 SLC4A7 SLC7A7 SMC4 SNX10 SORCS3 SPIC SPP1 ST6GALNAC6 ST8SIA4 STK4 STRADB SYBU SYK TACC3 TBC1D14 TBC1D9 TBXAS1 TENM3 TENT5C TFEC TFG TGFBR1 THNSL1 THRA TLR1 TLR2 TLR7 TMEM144 TMEM54 TMTC1 TNFRSF17 TOP3B TP63 TPD52 TPP1 TREM1 TRIM59 TRIM6 TRIM63 TRIM9 TRIOBP TSLIG1 VMA22 VRK2 VSIG10 VTN XPR1 ZDHHC22 ZFHX4 ZHX3 ZMPSTE24 ZNF462 ZNF507 ZNF521 ZNF532 ZNF777

Column: Table_2.DOCX-0-Gene_Name
Caption: genes from synovium tissue that were significantly differentially expressed between case and control dogs (**Supplementary Tables 2**)  Click here for additional data file
Genes (178): ABCA9 ABRACL ACSF3 ACSS3 ADD3 ADSS2 AKAP12 ALG5 AMD1 AMIGO1 AMIGO2 AMZ2 ANKRA2 ARAP1 ARF4 ARID5A ARPP19 ATP1B3 ATP5PB ATP5PF ATP9A BAHCC1 BCR BID BLVRA BOC BPNT2 BRCA1 CASK CD164 CD59 CDC25B CENPK CHRDL1 CLIC6 CLIP4 CMYA5 CNIH1 CREBBP CRLF1 CYCS DAB2IP DCUN1D5 DENND2A DHX38 EBF1 EDIL3 EIF4E EIF4G2 ERGIC2 ERO1A ETS2 FAXDC2 FBLN1 FGL2 FKBP15 FKBP7 FNBP1 FOXRED2 GALNT5 GLRX2 GOLT1B GPR180 GPX8 GSN HECTD2 HMMR HPCAL4 HSPA13 HSPA8 IFT80 INSYN2B IRF2 JKAMP KANSL1 KDELR3 KSR1 L3MBTL4 LARP6 LOXL2 LRIG1 LRP12 LRP5 MALT1 MAP1LC3C MAP3K1 MAP3K14 MAPRE1 MDM2 MECP2 MORF4L2 MRPL15 MTFR1 MTX2 MYOC NDUFB6 NPL NRDE2 NRF1 NT5E NUCB2 NUS1 OLR1 ORC6 OSTC PAPSS1 PATZ1 PCIF1 PDCD2 PDE3B PDK3 PHF12 PKNOX2 PLK4 PLOD2 PPL PSMC2 PTCH1 PTPN5 QSOX1 R3HCC1 RAB2A RAVER2 REX1BD RNF145 SAR1B SCFD1 SEC22A SEC23A SEC61B SGPP1 SLC20A1 SLC30A6 SLC30A9 SLC35E3 SLC43A3 SLC7A5 SMAD9 SMOC2 SNAI2 SNRPB2 SPC25 SPPL2A SS18 STAT5A STAT6 SURF4 SWAP70 TBX4 TEX14 THBS4 THRA TM9SF3 TMEM184A TMEM263 TMEM59L TMEM68 TMTC1 TRIM59 TSLIG1 TSLIG3A TSPAN2 TWF1 TXNIP TXNL4A UBE2V2 UGDH USP53 VAMP7 VMP1 XPOT ZMPSTE24 ZNF438 ZNF462 ZNF592 ZNF646 ZNF687 ZSCAN18

Column: fgene-12-593515.nxml--Gene
Caption: 2. The 50 largest SNP effects and their distance to genes are reported in **Table 5**  The 50 largest SNP effects from Bayesian mixture model (BayesRC) association analysis that included biological priorsFNBP1ACSF3ACANSULF2Non-coding transcriptFBLN1LRRC16AADAM28ENSCAFG00000031351KDRLOXRPL34COL9A1ZMPSTE24WISP2FLOT2NEPNDCNSORCS2AKAP12ABRACLPKNOX2DAB2IPITGB3COL11A1HLA-DPB1COL3A1COL12A1ARID5ADZIP1LFAM98ACOL9A2HAPLN3
Genes (30): ABRACL ACAN ACSF3 ADAM28 AKAP12 ARID5A CARMIL1 CCN5 COL11A1 COL12A1 COL3A1 COL9A1 COL9A2 DAB2IP DCN DZIP1L FBLN1 FLOT2 FNBP1 HAPLN3 HLA-DPB1 ITGB3 KDR LOX PKNOX2 RPL34 SORCS2 SULF2 TSLIG3A ZMPSTE24
